Paper: PMC12581515
Source: Rummagene, which extracts columns of genes from supplementary tables. Genes are given as human symbols even where the study used another organism, and not in the table's order.

Column: 40478_2025_Article_2142.nxml-Table_2-Genes
Genes (8): ROR1 PDGFRA CIC FGFR1 CD274 MGMT MYCN TP53

Column: 40478_2025_2142_MOESM1_ESM.docx-1-Submitted_entities_found
Genes (7): FGFR1 PDGFRA CD274 ROR1 TP53 MYCN MGMT
